Paper: PMC6389681
Gene lists read by software from the paper's tables and supplementary files (Rummagene). Names were converted to human gene symbols, whatever the organism studied; row order is not kept.

Column: fgene-10-00072.nxml--Geneb
Caption: obtained for association with 586,304 SNPs using ssGWAS for all chromosomes and traits studied (**Table 2**)  Genomic regions associated with milk protein composition traits in a Chinese Holstein populationSST–FAM184B,LAP3CSN1S1SLC36A3SLC36A2GARNL3, FPGSLARP4B, IDI1DIP2CWDR62,TDRD12,LRFN3WDR62,SDHAF1,CLIP3MROH1,HGH1,WDR97,RPL8,DGAT1,HSF1,BOP1GPAA1,EXOSC4,RPL8GRINA,PARP10,PLECWDR62,TDRD12,LRFN3,SDHAF1,CLIP3HSTN,CSN2ZMYND11MYO7ASLC25A21EHHADHHSTN,CSN1S1,CSN1S2,CSN3SNRNP27CAPN14,PCBP1PCBP1SMCPGRIN2BTIA1KLHL29KLHL29,ATAD2BMROH1,HGH1,SHARPIN,CYC1,RPL8,DGAT1,HSF1,BOP1TAOK3ARL6COL8A1IL5RA,CRBNKCNH1ACADSBHMX3BUB3MIGA1PCDHB4PCDHB6TAF7PCDHB7PCDHB16CYC1,GPAA1,EXOSC4,MAF1COG4,SF3B3FUKHRASLS5MAP3K20TDRD12WDR62OVOL3,POLR2I,TBCB,CAPNS1OVOL3,POLR3I,TBCB,COX7A1
Genes (35): ACADSB ARL6 BUB3 COG4 COL8A1 CSN1S1 DIP2C EHHADH FCSK GRIN2B HMX3 IL5RA KCNH1 KLHL29 MAP3K20 MIGA1 MYO7A PCBP1 PCDHB16 PCDHB4 PCDHB6 PCDHB7 PLAAT5 SLC25A21 SLC36A2 SLC36A3 SMCP SNRNP27 SST TAF7 TAOK3 TDRD12 TIA1 WDR62 ZMYND11
